Paper: PMC11127102
Gene lists read by software from the paper's tables and supplementary files (Rummagene). Names were converted to human gene symbols, whatever the organism studied; row order is not kept.

Column: mmc1.docx-1-Genes
Genes (5): CAT, HMOX1, MAPK8, NFE2L2, SOD1
